Paper: PMC7956982
Gene lists read by software from the paper's tables and supplementary files (Rummagene). Names were converted to human gene symbols, whatever the organism studied; row order is not kept.

Column: fmed-08-605113.nxml--Time
Caption: after its termination, the SOFA continued to improve in S but worsened in NS (**Table 2**)  Variations of the SOFA Score during the study periodD0D1D2D3D4D5D6D7D8D9
Genes (6): UBA7, DIO3, CENPX, MAB21L3, DIO2, ACKR2
